Paper: PMC12037462
Source: Rummagene, which extracts columns of genes from supplementary tables. Genes are given as human symbols even where the study used another organism, and not in the table's order.

Column: 18_2025_5707_MOESM2_ESM.docx-3-Gene
Genes (11): CACNA1C, DYM, GAPDH, KLF12, NF1, POSTN, RETREG1, RNF19A, SEC24D, TCF12, ZBTB20
